Paper: PMC5384194
Gene lists read by software from the paper's tables and supplementary files (Rummagene). Names were converted to human gene symbols, whatever the organism studied; row order is not kept.

Column: srep46244-s2.xls-Supplementary_Table_S1-Official_Symbol
Caption: Supplementary Dataset 1
Genes (1812): AAK1 ABCC4 ABCC5 ABCF1 ABI1 ABL1 ABL2 ABLIM1 ABLIM2 ABLIM3 ACACA ACAP2 ACD ACIN1 ACOX3 ACSS2 ADAR ADD1 ADD3 ADGRG3 ADGRL2 ADNP AEBP2 AFAP1 AFAP1L2 AFDN AFF4 AFG2A AGAP1 AGGF1 AGPS AHCTF1 AHDC1 AHNAK AJUBA AKAP1 AKAP11 AKAP12 AKAP13 AKIRIN2 AKT1 AKT1S1 AKT3 ALKBH5 ALPL ALS2 AMFR AMOTL1 AMPD2 ANAPC1 ANAPC4 ANK2 ANK3 ANKIB1 ANKRD11 ANKRD17 ANKRD34B ANKS1A ANKZF1 ANLN ANXA2 AP3D1 AP4S1 APC APIP APPL1 AQP6 ARAP1 ARFGAP1 ARFGAP2 ARFGEF2 ARHGAP10 ARHGAP11A ARHGAP12 ARHGAP17 ARHGAP21 ARHGAP23 ARHGAP29 ARHGAP33 ARHGAP45 ARHGAP5 ARHGAP8 ARHGEF11 ARHGEF12 ARHGEF16 ARHGEF17 ARHGEF18 ARHGEF2 ARHGEF26 ARHGEF7 ARID1A ARID4B ARID5B ARK2N ARMC1 ASAP1 ASH1L ASXL1 ASXL2 ATAD2 ATAD2B ATAD3A ATAD5 ATF1 ATF2 ATF7 ATF7IP ATG16L1 ATG9A ATN1 ATP11C ATP2B1 ATRX ATXN2 ATXN2L ATXN7L2 ATXN7L3 AURKA AVPI1 BACC1 BACH1 BAG3 BAHD1 BAIAP2 BAIAP2L1 BAP1 BARD1 BARX1 BATF3 BAZ1A BAZ1B BBX BCAS3 BCKDHA BCKDK BCL11A BCL7B BCL7C BCL9 BCL9L BCLAF1 BCOR BCR BEND3 BICD1 BICD2 BIN1 BLM BLTP1 BMP2K BMPER BMS1 BNC2 BNIP2 BOD1L1 BORCS5 BORCS6 BPTF BRAF BRCA1 BRD1 BRD2 BRD3 BRD4 BRD8 BRD9 BRIP1 BRME1 BRPF1 BRPF3 BRSK2 BUB1B BUD13 C10orf71 C11orf58 C12orf43 C1orf174 C1orf198 C2CD2L C2CD5 C5AR1 C9orf78 CAAP1 CABLES1 CAD CALD1 CAMSAP1 CAMSAP2 CANX CAP2 CAPN1 CAPS2 CARD14 CARHSP1 CARMIL1 CARMIL2 CASK CASKIN2 CAST CAVIN1 CAVIN3 CBARP CBFB CBL CBLL1 CBX3 CBX5 CBX6 CBX8 CBY1 CC2D1A CCAR1 CCDC102A CCDC6 CCDC86 CCDC88A CCDC9 CCDC92 CCM2 CCNE1 CCNK CCNL1 CCNL2 CCNT2 CCNY CCNYL1 CCT7 CD2AP CD2BP2 CDC16 CDC20 CDC23 CDC27 CDC40 CDC42EP1 CDC42EP4 CDC5L CDC6 CDCA2 CDCA3 CDCA5 CDCA7L CDCA8 CDK11A CDK11B CDK12 CDK13 CDK16 CDK17 CDK18 CDK2 CDK7 CDK9 CDKAL1 CDKL5 CDR2 CDR2L CDT1 CDV3 CENPB CENPC CENPF CENPN CENPT CENPU CEP170 CEP192 CEP43 CEP55 CEP72 CEP85 CERT1 CHAF1A CHAF1B CHCHD3 CHD3 CHD4 CHD7 CHD8 CHD9 CHEK1 CHLSN CHTF18 CIAPIN1 CIC CLASP1 CLASP2 CLASRP CLCC1 CLEC16A CLINT1 CLIP1 CLIP2 CLNS1A CLSPN CNN3 CNNM3 CNOT12 COBL COIL COL5A1 COPA COPB2 COPS6 CORO1A CPNE1 CPSF1 CPSF4 CPSF6 CRACR2B CRAMP1 CREB3L2 CREM CRTC1 CRTC2 CRTC3 CSNK1D CSRP1 CTNNA1 CTNNB1 CTNNBL1 CTNND1 CTPS1 CTR9 CTTN CTTNBP2NL CUL4A CUL4B CUX1 CWC15 CXCR4 CYLD CYTH1 DAB2 DAGLA DAP DAPK3 DAXX DBF4 DBN1 DBNL DCAF1 DCBLD1 DCP1A DCP1B DDB2 DDHD1 DDI2 DDN DDX17 DDX21 DDX24 DDX3Y DDX41 DDX42 DDX46 DDX5 DDX51 DDX54 DDX55 DENND2B DENND4A DENND4C DEPDC5 DGCR8 DGKD DHX16 DHX29 DHX30 DHX34 DHX36 DHX38 DICER1 DIDO1 DIP2B DIXDC1 DKC1 DLG1 DLG5 DLGAP5 DLX2 DLX6 DMAP1 DMD DMXL1 DMXL2 DNAAF5 DNAH14 DNAJC5 DNM2 DNMBP DNMT1 DNTTIP2 DOCK4 DOCK6 DOCK7 DOCK9 DOT1L DPF2 DPYSL2 DPYSL3 DSG2 DSN1 DSP DST DTL DTNA DUSP9 DUT DYNC1H1 DYNC1LI1 DYRK1A E2F1 E2F7 E2F8 E4F1 EAF1 EBAG9 ECT2 EDC3 EDC4 EED EEF1D EEF2K EEIG2 EFTUD2 EGFR EHBP1 EHBP1L1 EHD1 EHD2 EHMT2 EIF2A EIF2AK3 EIF2AK4 EIF3A EIF3B EIF3E EIF3G EIF3H EIF3J EIF4B EIF4EBP1 EIF4EBP2 EIF4EBP3 EIF4ENIF1 EIF4G1 EIF4G2 EIF4G3 EIF5B ELAVL1 ELF2 ELF4 ELK1 EMC4 EMD EME1 EML3 EML4 EMSY EN2 ENAH ENO2 ENTREP3 EP300 EP400 EPB41 EPB41L1 EPB41L2 EPB41L5 EPN1 EPN2 EPRS1 EPS15 EPS15L1 EPS8 EPS8L2 ERBB2 ERC1 ERCC5 ERCC6 ERF ERG ESCO2 ESF1 ESRRA ESYT2 EVL EXO1 EZH2 FAAP100 FAM117B FAM120A FAM120B FAM193A FAM53B FAM53C FANCM FARP1 FARP2 FARSA FBXL19 FBXO28 FBXO38 FCHO2 FERMT2 FGD1 FHIP1B FHOD1 FIP1L1 FLCN FLNA FLYWCH1 FMNL1 FMNL2 FNBP1L FNIP1 FOS FOSL2 FOXA1 FOXC1 FOXC2 FOXK1 FOXK2 FOXM1 FOXO3 FOXP1 FOXP4 FRMD6 FRMPD4 FRS2 FSAF1 FTSJ3 FXR1 FXR2 FYTTD1 G3BP1 G3BP2 GAB1 GAB2 GAPVD1 GAS2L1 GAS2L3 GATAD2A GATAD2B GBF1 GCC1 GFPT1 GFPT2 GIGYF2 GIT1 GIT2 GJA1 GLCCI1 GLDN GLI3 GLYR1 GMNN GNL1 GNPTAB GOLGA4 GOLGA5 GPATCH2L GPATCH3 GPATCH8 GPBP1 GPBP1L1 GPHN GPN1 GPRIN1 GRAMD1B GRAMD2B GRB10 GRIA3 GRIK5 GRIPAP1 GRK5 GRK6 GSG1 GSK3B GTF2F1 GTF2I GTF2IRD1 GTF3C1 GTF3C2 GTF3C3 GTF3C4 GTPBP1 GTSE1 GUCY2C GZF1 H1-10 H1-4 H1-5 HACD3 HAPSTR1 HAUS6 HBP1 HBS1L HCN2 HDAC3 HDAC7 HDGF HDLBP HEATR6 HELB HELZ HERC1 HEXIM1 HEXIM2 HIRA HLTF HMBOX1 HMG20A HMGA1 HMGCR HMGN5 HMGXB4 HMMR HNRNPA2B1 HNRNPA3 HNRNPD HNRNPF HNRNPH1 HNRNPH3 HNRNPK HNRNPLL HNRNPUL1 HOOK3 HOXC10 HPS5 HS2ST1 HS3ST3A1 HSD17B4 HSF1 HSP90AB1 HSPB1 HSPB8 HSPD1 HSPG2 HSPH1 HTATSF1 HUWE1 HYCC2 IBTK ICE1 ICOSLG IFI16 IGF2R IGHMBP2 IK ILF3 IMPDH2 INCENP INF2 INTS10 INTS12 INTS3 IP6K1 IQCE IQGAP3 IRF2BP1 IRF2BP2 IRF2BPL IRF9 IRS1 IRS2 ISL2 ISM1 ITGB3 ITPKB ITPRID2 ITSN1 ITSN2 IVNS1ABP IWS1 JADE1 JADE2 JADE3 JDP2 JMJD1C JMY JPH1 JPH2 JPT1 JUN JUND JUP KANK2 KANK4 KANSL1 KANSL2 KAT6A KAT7 KAT8 KATNIP KBTBD7 KCNJ1 KCNK10 KCNT2 KCTD15 KCTD3 KDM1A KDM1B KDM2A KDM2B KDM3B KDM4B KDM5C KHDRBS1 KIAA1143 KIAA1217 KIAA1549L KIDINS220 KIF13A KIF13B KIF15 KIF1B KIF1C KIF20A KIF20B KIF21A KIF23 KIF26B KIF2A KIF2C KIF3A KIF3B KIF4A KIFAP3 KLC1 KLC2 KLC4 KLF10 KLF16 KLF4 KLHL22 KLHL9 KMT2A KMT2E KNL1 KPNA4 KRIT1 KSR1 KTN1 KYAT3 L3MBTL2 LAMP5 LAMTOR1 LARP1 LARP4 LARP6 LARP7 LAS1L LASP1 LATS1 LBR LDB1 LEMD1 LEMD2 LEMD3 LEO1 LGR5 LIG1 LIG3 LIMA1 LIMCH1 LIMK1 LIN52 LIN9 LMNA LMNB1 LMNB2 LMO7 LPIN2 LPP LRCH1 LRCH3 LRCH4 LRFN4 LRP1 LRP4 LRRC31 LRRC41 LRRC47 LRRC8A LRRC8D LRRFIP2 LSM11 LSM14A LSR LUZP1 MACF1 MACIR MAD1L1 MADD MAFK MAP1B MAP1S MAP2K1 MAP2K2 MAP3K1 MAP3K11 MAP3K2 MAP3K20 MAP3K3 MAP3K7 MAP4 MAP4K3 MAP4K4 MAP6D1 MAP7 MAP7D1 MAP7D3 MAPK1 MAPK3 MAPK4 MAPK6 MAPK7 MAPKAP1 MAPT MARCKS MARCKSL1 MARF1 MARK1 MARK2 MARK3 MAST2 MASTL MATK MATR3 MAVS MBD1 MBD2 MBD3 MCC MCF2L MCM10 MCM2 MCM3 MCM3AP MCM4 MCM6 MCM9 MCMBP MCPH1 MCRIP2 MCRS1 MCTP2 MDC1 MEAF6 MECOM MECP2 MED1 MED13 MED13L MED24 MEF2A MEF2C MEF2D MEIS2 MEPCE METTL16 METTL3 MFAP1 MFF MFHAS1 MGA MIA2 MIA3 MICAL3 MICALL1 MICALL2 MIER1 MIGA2 MINK1 MIS18BP1 MISP MITF MLF2 MLKL MLLT1 MLLT10 MLLT3 MOB1A MOCOS MON1B MORC2 MORC3 MPDZ MPHOSPH10 MPHOSPH8 MPLKIP MPRIP MRE11 MRGBP MRPS28 MRTFA MRTFB MRTO4 MSANTD2 MSANTD4 MSH6 MSL2 MSL3 MTA1 MTA2 MTBP MTCL1 MTDH MTFR1L MTMR1 MTMR2 MTMR3 MTSS2 MTUS1 MUC16 MUC6 MUS81 MVB12A MYBBP1A MYBL2 MYC MYCBP2 MYH2 MYH9 MYO18A MYO9B NAA30 NACA NACC1 NADK NADK2 NAGK NAP1L1 NAP1L4 NAV1 NAV2 NBN NCAPD2 NCAPD3 NCAPG NCAPH NCAPH2 NCF2 NCOA2 NCOA3 NCOA5 NCOA6 NCOA7 NCOR1 NCOR2 NDC1 NDE1 NDRG1 NDRG3 NDUFV3 NEDD1 NEDD4L NEK4 NEK9 NELFA NELFE NETO1 NEXN NF1 NF2 NFATC2IP NFATC4 NFIA NFIB NFIC NFIL3 NFIX NFKB1 NFRKB NFX1 NFXL1 NHERF1 NHERF2 NHS NHSL1 NHSL3 NIBAN1 NIBAN2 NIFK NIPBL NIPSNAP3B NKRF NKTR NMNAT1 NOB1 NOC2L NOL4L NOL6 NOL8 NOL9 NOLC1 NONO NOP58 NOPCHAP1 NOS1AP NOSIP NPAT NPM1 NR2C2 NRDC NSD1 NSD2 NSD3 NSFL1C NSMCE2 NSMCE3 NSRP1 NSUN2 NTHL1 NUAK1 NUCKS1 NUCLEOLIN NUF2 NUFIP1 NUFIP2 NUMA1 NUMB NUP107 NUP133 NUP153 NUP155 NUP210 NUP35 NUP42 NUP50 NUP88 NUP98 NUSAP1 NYAP2 OBI1 OCIAD1 OGFR OIP5 OPTN OR5AR1 ORC1 ORC2 OSBP OSBPL10 OSBPL11 OSBPL1A OSBPL3 OSBPL8 OSBPL9 OTUD4 OTUD5 OTUD7B PABIR1 PABIR2 PACS1 PACSIN3 PAF1 PAGR1 PAICS PAK1IP1 PAK4 PALB2 PALLD PALM2AKAP2 PANK2 PANX3 PAPOLA PARD3 PARD3B PARD6B PARG PARN PARP2 PARP4 PAXX PBK PBRM1 PCBP1 PCBP2 PCDH17 PCDH7 PCDHA2 PCF11 PCIF1 PCM1 PCYT1A PDCD11 PDCD4 PDE3A PDE8A PDHA1 PDIA6 PDLIM1 PDLIM2 PDLIM5 PDLIM7 PDZD8 PEAK1 PELP1 PER1 PFKFB2 PFKFB3 PFKP PHACTR4 PHC2 PHC3 PHF10 PHF11 PHF20 PHF3 PHF6 PHF8 PHIP PHLDB1 PHLDB2 PI4K2A PI4KA PI4KB PIAS2 PIK3C2A PIK3R2 PIKFYVE PIMREG PIN1 PIP5K1A PIP5K1B PITPNM1 PJA2 PKMYT1 PKN1 PKN2 PKN3 PKP3 PKP4 PLA2G4A PLCB4 PLCD4 PLEC PLEKHA2 PLEKHA5 PLEKHA6 PLEKHA7 PLEKHG1 PLEKHG2 PLEKHG3 PLEKHM2 PLK1 PML PNN POLDIP3 POLE POLQ POLR1F POLR1G POLR2A POP1 POU2F1 POU3F2 PPAN PPFIA1 PPHLN1 PPIL1 PPIL4 PPIP5K1 PPP1R10 PPP1R12A PPP1R12B PPP1R13L PPP1R18 PPP1R2 PPP1R3A PPP4R2 PPP4R3A PRC1 PRCC PRDM10 PRDM11 PRDM2 PRIM2 PRKAA1 PRKAB1 PRKAB2 PRKACG PRKAR1A PRKAR2A PRKCA PRKCD PRKCI PRKD2 PRKD3 PRKDC PRKRA PROSER2 PRP4K PRPF31 PRPF40B PRPF6 PRR11 PRRC2A PRRC2B PRRC2C PSD3 PSMD2 PSRC1 PTK2 PTPN12 PTPN13 PTPN2 PTPN23 PTPN3 PTPRH PTTG2 PUM1 PUM2 PURB PWWP2B PXN PYCR2 PYGO1 PYGO2 QSOX2 R3HDM2 RAB11FIP1 RAB11FIP5 RAB3IL1 RABL6 RAC1 RACGAP1 RAD18 RAD21 RAD23A RAD23B RAD50 RAD51AP1 RAD51D RAD54B RAD54L2 RAD9A RAI1 RAI14 RALBP1 RALGAPA1 RALGAPB RALGPS2 RANBP1 RANBP10 RANBP2 RANBP3 RANGAP1 RAPGEF6 RAPH1 RASA3 RASAL2 RASSF1 RASSF4 RB1 RB1CC1 RBBP6 RBBP8 RBM10 RBM14 RBM15 RBM15B RBM19 RBM20 RBM23 RBM25 RBM26 RBM27 RBM3 RBM33 RBM39 RBM4 RBM42 RBM5 RBM6 RBM7 RBMX RC3H2 RCAN1 RCOR1 RCOR2 RECQL5 REEP3 REEP4 REG1A RELCH RELL1 REPS1 REXO1 RFC1 RFTN2 RFX7 RGL2 RGPD4 RGPD5 RHBDF2 RHPN2 RIC1 RICTOR RIF1 RIMKLA RIMS1 RIMS2 RIN1 RING1 RIOK2 RIPOR1 RLF RMDN3 RMP64 RNF113A RNF169 RNF20 RNF213 RP1 RPL31 RPLP2 RPP38 RPRD1A RPRD1B RPRD2 RPS19BP1 RPS4X RPS6KA1 RPS6KA5 RPS6KB1 RPS7 RRAD RRBP1 RREB1 RRM2 RRP15 RRP1B RRP8 RSF1 RSL1D1 RTF1 RTKN RTN4 RTN4IP1 RUSC2 RYBP SACK1H SAFB SAFB2 SALL4 SAMD1 SAMD11 SAMHD1 SAP30 SART1 SASH1 SBF1 SBNO1 SCAF11 SCAF4 SCAF8 SCAMP1 SCFD1 SCHIP1 SCML1 SCML2 SCNM1 SCRIB SDAD1 SDE2 SEC16A SEC23IP SEC31A SEC61B SELENOK SENP1 SENP3 SENP6 SENP7 SEPTIN9 SERBP1 SET SETD1A SETD1B SETD2 SETD5 SETDB1 SF1 SF3B1 SF3B2 SFPQ SFSWAP SGIP1 SGO1 SGPP1 SH2B1 SH2D2A SH2D4A SH3BP1 SH3BP4 SH3KBP1 SH3PXD2A SHC1 SHPRH SHROOM1 SHROOM3 SIN3A SIPA1 SIPA1L1 SIPA1L2 SIPA1L3 SIRT1 SKA3 SKIC2 SKP2 SLAIN2 SLC12A7 SLC16A1 SLC24A1 SLC25A25 SLC30A1 SLC30A6 SLC35E2B SLC35G2 SLC38A1 SLC39A10 SLC43A3 SLC4A1AP SLC4A7 SLC6A19 SLF2 SLK SLTM SLX4 SMARCA1 SMARCA4 SMARCA5 SMARCAD1 SMARCC2 SMARCD3 SMC3 SMC4 SMG9 SMPD4 SMTN SNAPC2 SNAPC4 SNAPIN SNIP1 SNRNP200 SNRPA1 SNRPC SNTA1 SNTB2 SNUPN SNX15 SNX17 SNX33 SORBS1 SORBS2 SORBS3 SORCS1 SORCS3 SOS1 SOX15 SP1 SP100 SPAG9 SPECC1 SPEN SPIN1 SPIRE1 SPIRE2 SPN SPOCD1 SPTBN1 SQSTM1 SRCAP SRFBP1 SRGAP1 SRGAP2 SRPK1 SRPK2 SRRM1 SRSF1 SRSF10 SRSF11 SRSF6 SRSF9 SSB SSBP3 SSBP4 SSH1 SSR1 SSRP1 SSX2IP ST3GAL3 STAT5B STAU2 STIL STIM1 STIM2 STK10 STK11IP STMN1 STON2 STOX2 STUB1 STXBP5 SUFU SUPT5H SUPT6H SUPT7L SURF6 SUV39H1 SUV39H2 SUZ12 SVIL SYMPK SYNPO SYNPO2 SYT10 SYT5 TAB1 TACC1 TACC2 TACC3 TAF1 TAF12 TAF15 TAF1C TAF4B TAF9 TAF9B TANC1 TANC2 TAOK1 TAOK2 TASOR2 TATDN2 TBC1D10B TBC1D16 TBC1D4 TBC1D5 TBX1 TBX3 TCEA1 TCF12 TCF20 TCF3 TCF4 TCOF1 TCP1 TDRD3 TEAD1 TENT2 TENT4B TEPSIN TERF2 TERF2IP TESMIN TET2 TEX2 TFAM TFAP4 TFDP1 TFEB TFIP11 TFPT TGS1 TH THADA THOC1 THOC2 THOC5 THRAP3 THUMPD1 TICRR TIGD4 TINF2 TJAP1 TJP1 TJP2 TJP3 TK1 TLE3 TLK1 TMCC1 TMEFF1 TMEM161B TMEM201 TMEM51 TMEM87A TMEM94 TMF1 TMPO TMX3 TNFAIP3 TNFRSF13C TNIP1 TNK1 TNS1 TNS2 TNS3 TOB1 TOE1 TONSL TOP1 TOP2A TOP2B TOPBP1 TOPORS TOX4 TP53BP1 TP53BP2 TPD52 TPD52L2 TPR TPX2 TRAF4 TRAF7 TRAFD1 TRAPPC9 TREH TRERF1 TREX1 TRIM24 TRIM25 TRIM28 TRIM47 TRIO TRIP10 TRIP12 TRIR TRIT1 TRMT1 TRMT1L TROAP TRPM7 TRPS1 TRPT1 TRPV1 TSC2 TSEN54 TSLIG2 TTC33 TTC6 TTC7A TTC7B TTK TTLL12 TTN TTYH3 TUBA3C TWIST2 TXLNA TXLNG UBAP2L UBE2J1 UBE2O UBE4B UBL7 UBN1 UBOX5 UBXN7 UCK1 UFD1 UIMC1 ULK1 UNG UNK UPF1 URI1 USH2A USP1 USP10 USP15 USP20 USP24 USP31 USP36 USP45 USP47 USP6NL USP8 USP9X UTP14A UTP3 UTRN VANGL1 VASP VAV2 VAV3 VCPIP1 VGLL4 VIPAS39 VIRMA VIT VPS13B VPS13D VWA5A WAC WAPL WASHC2C WDHD1 WDR20 WDR26 WDR44 WDR46 WDR59 WDR62 WDR7 WDR74 WDR75 WEE1 WIZ WNK1 WRAP53 WRNIP1 WTAP WWC1 XPC XRCC1 XRCC6 XRN1 XRN2 YAP1 YBX3 YEATS2 YLPM1 YPEL2 YRDC YTHDC1 YTHDC2 YY1 YY1AP1 ZBED4 ZBTB17 ZBTB21 ZBTB3 ZBTB38 ZBTB40 ZBTB44 ZBTB49 ZBTB7A ZC2HC1A ZC3H11A ZC3H13 ZC3H14 ZC3H18 ZC3H4 ZC3H8 ZC3HAV1 ZC3HC1 ZCCHC8 ZCRB1 ZDHHC5 ZEB1 ZFAND6 ZFC3H1 ZFHX3 ZFP36L2 ZFP91 ZFR ZFY ZFYVE16 ZKSCAN1 ZMYM3 ZMYM4 ZMYND11 ZMYND8 ZNF106 ZNF148 ZNF154 ZNF217 ZNF219 ZNF239 ZNF24 ZNF250 ZNF280C ZNF280D ZNF281 ZNF3 ZNF318 ZNF32 ZNF335 ZNF33A ZNF408 ZNF446 ZNF462 ZNF469 ZNF48 ZNF483 ZNF496 ZNF512B ZNF513 ZNF532 ZNF584 ZNF592 ZNF609 ZNF638 ZNF644 ZNF652 ZNF687 ZNF7 ZNF768 ZNF777 ZNF787 ZNF800 ZNF830 ZNRF2 ZYX ZZZ3

Column: srep46244-s2.xls-Supplementary_Table_S2-Official_Symbol
Caption: Supplementary Dataset 1
Genes (229): ABL1 ABL2 ACACA ACD ADAR ADD1 ADD3 ADNP AGAP1 AHCTF1 AHDC1 AHNAK APC ARHGAP21 ARHGAP29 ARHGEF11 ARHGEF12 ASXL2 ATAD2 ATG16L1 BAG3 BAHD1 BBX BRD8 C1orf174 C2CD5 CARMIL1 CD2AP CDC42EP4 CDCA5 CDKL5 CDT1 CEP55 CHAF1B CHEK1 CLASP1 CNOT12 CORO1A CRTC2 CRTC3 CUX1 CXCR4 DBF4 DBNL DDX17 DENND4C DHX30 DHX36 DMD DNMT1 DSP DTL DTNA DUSP9 EGFR EHBP1 EHMT2 EIF4B EIF4ENIF1 EIF4G3 ELK1 EPB41L2 ERF EXO1 FAM117B FAM120B FARP2 FOS FOSL2 FOXO3 FOXP1 FOXP4 GAPVD1 GATAD2B GJA1 GOLGA5 GPRIN1 GRAMD2B GTF3C1 HAUS6 HELB HTATSF1 IRS2 ISM1 IWS1 JPH2 KANK2 KANSL1 KCNT2 KDM5C KIAA1549L KIF21A KIF4A KNL1 LARP1 LATS1 LGR5 LIMA1 LRRC8D LUZP1 MACF1 MAP2K1 MAP7D1 MAPK1 MAPK3 MED24 MEPCE METTL3 MISP MOCOS MORC2 MTCL1 MTSS2 MYCBP2 MYH2 MYO18A NAV1 NCOR2 NDRG1 NEK4 NFIL3 NFIX NHSL1 NIBAN2 NUFIP2 NUP153 NUP50 NUP98 OSBPL3 PALM2AKAP2 PANK2 PCBP2 PCM1 PHACTR4 PHF20 PHLDB1 PHLDB2 PIK3R2 PIN1 PIP5K1B PKN2 PLEC PLEKHG3 PPFIA1 PPP1R13L PRDM2 PRKD2 PROSER2 PRRC2A PUM1 PWWP2B RAI1 RAI14 RANBP2 RASSF4 RBM27 RC3H2 REG1A REPS1 RNF169 RPRD2 RPS6KA1 RPS6KA5 SCRIB SEC31A SELENOK SENP7 SERBP1 SETD2 SF3B1 SH2B1 SH3BP4 SHROOM1 SIPA1L1 SKA3 SLC30A6 SLC35E2B SMARCAD1 SNTA1 SNTB2 SOS1 SP1 SPAG9 SPEN SPTBN1 SRGAP2 SRPK2 SUFU SYNPO TACC1 TBC1D16 TDRD3 TEX2 THADA TMPO TNIP1 TNS3 TOP2B TP53BP1 TPR TPX2 TREX1 TRIM47 TRIO TSLIG2 UBAP2L UIMC1 URI1 USP10 USP36 VPS13B WASHC2C WDR62 WWC1 YPEL2 ZBTB21 ZC3H14 ZCCHC8 ZFHX3 ZFR ZFYVE16 ZKSCAN1 ZNF148 ZNF250 ZNF280C ZNF280D ZNF638 ZYX ZZZ3

Column: srep46244-s2.xls-Supplementary_Table_S3-Official_Symbol
Caption: Supplementary Dataset 1
Genes (46): ALPL ARHGAP33 ARHGEF2 ATAD3A BCL11A BCL9L BMS1 CAMSAP2 CARMIL2 CRACR2B CYTH1 FRMPD4 HOOK3 HS2ST1 HSPG2 HYCC2 INTS12 JMJD1C JUN LPP MAPK6 MAPK7 MBD1 MCC MED1 NFIA NFIC NFIX PHF8 PHIP PHLDB2 PI4KA POLR1F PPP1R3A RASAL2 RBM14 RFTN2 RIOK2 RTN4IP1 SETD1A SOX15 SPAG9 SPTBN1 TANC2 TBC1D5 TCF12

Column: srep46244-s2.xls-Supplementary_Table_S4-Gene_Symbol
Caption: Supplementary Dataset 1
Genes (721): AAK1 ABI1 ABL1 ABL2 ACVR1 ACVR1B ACVR1C ACVR2A ACVR2B ACVRL1 ADAM9 ADCK1 ADCK2 ADCK5 ADK ADRA1A ADRA1B ADRB2 AGTR2 AK1 AK2 AK3 AK5 AK7 AKAP1 AKAP11 AKAP13 AKAP3 AKAP4 AKAP5 AKAP6 AKAP7 AKAP8 AKT1 AKT2 AKT3 ALDH18A1 ALK ALPK2 ALPK3 AMHR2 ANGPT4 ANKK1 APPL1 ARAF ATM ATR AURKA AURKB AURKC AVPR1A AVPR1B AXL AZU1 BCKDK BCR BDKRB2 BLK BLNK BMP2K BMPR1A BMPR1B BMPR2 BMX BRAF BRD2 BRDT BRSK2 BTK BUB1 BUB1B CALM3 CAMK1 CAMK1D CAMK1G CAMK2A CAMK2B CAMK2D CAMK2G CAMK4 CAMKK1 CAMKK2 CARD10 CARD14 CASK CCL2 CCL4 CD3E CD4 CD7 CDADC1 CDC42BPA CDC42BPB CDC42BPG CDC42SE2 CDC7 CDK10 CDK11A CDK11B CDK12 CDK13 CDK14 CDK15 CDK16 CDK17 CDK18 CDK2 CDK20 CDK3 CDK4 CDK5 CDK5R1 CDK5R2 CDK5RAP1 CDK5RAP3 CDK6 CDK7 CDK8 CDK9 CDKL1 CDKL2 CDKL3 CDKL5 CDKN1A CDKN1B CDKN1C CDKN2B CDKN2C CDKN2D CDKN3 CERK CERT1 CHEK1 CHEK2 CHKA CHKB CHRM1 CHUK CILK1 CINP CIT CKB CKM CKMT2 CKS1B CKS2 CLK1 CLK2 CLK3 CLK4 CMPK1 CNKSR1 COASY COPB2 COQ8B CRKL CSF1R CSK CSNK1A1 CSNK1A1L CSNK1D CSNK1E CSNK1G1 CSNK1G2 CSNK1G3 CSNK2A1 CSNK2A2 CSNK2B CXCL10 DAPK1 DAPK2 DAPK3 DCK DCLK1 DDR1 DDR2 DGKA DGKB DGKD DGKE DGKG DGKI DGKQ DGKZ DGUOK DLG1 DLG2 DLG3 DLG4 DMPK DNAJC3 DOK1 DTYMK DUSP1 DUSP10 DUSP2 DUSP22 DUSP4 DUSP5 DUSP6 DUSP7 DUSP8 DYRK1A DYRK1B DYRK2 DYRK3 DYRK4 EDN2 EEF2K EGFR EIF2AK1 EIF2AK2 EIF2AK3 EIF2AK4 ELP1 EPHA1 EPHA2 EPHA3 EPHA4 EPHA5 EPHA7 EPHA8 EPHB1 EPHB2 EPHB3 EPHB4 EPHB6 ERBB2 ERBB3 ERBB4 ERN1 ETNK1 EXOSC10 FASTK FCSK FER FES FGFR1 FGFR2 FGFR3 FGFR4 FGR FLT1 FLT3 FLT4 FN3K FN3KRP FRK FXN FYB1 FYN GAK GALK1 GALK2 GAP43 GCK GFRA2 GK GK2 GMFB GMFG GNE GRK1 GRK2 GRK3 GRK4 GRK5 GRK6 GRK7 GSK3A GSK3B GTF2H1 GUCY2C GUCY2D GUCY2F GUK1 HASPIN HCK HIPK1 HIPK2 HIPK3 HIPK4 HK1 HK2 HK3 HSPB8 HUNK IGF1R IKBKB IKBKE IL2 ILK ILKAP INSR INSRR IP6K1 IP6K2 IP6K3 IRAK1 IRAK2 IRAK3 IRS1 ITGB1BP1 ITK ITPK1 ITPKA ITPKB ITPKC JAK1 JAK2 JAK3 KALRN KDR KHK KIF13B KIT KSR2 LAMTOR3 LATS1 LATS2 LCK LCP2 LIMK1 LIMK2 LMTK1 LMTK2 LMTK3 LRRK1 LTK LYN MAGI3 MAK MALT1 MAP2K1 MAP2K2 MAP2K3 MAP2K4 MAP2K5 MAP2K6 MAP2K7 MAP3K1 MAP3K10 MAP3K11 MAP3K12 MAP3K13 MAP3K14 MAP3K2 MAP3K20 MAP3K3 MAP3K4 MAP3K5 MAP3K6 MAP3K7 MAP3K8 MAP3K9 MAP4K1 MAP4K2 MAP4K3 MAP4K4 MAP4K5 MAPK1 MAPK10 MAPK11 MAPK12 MAPK13 MAPK14 MAPK15 MAPK3 MAPK4 MAPK6 MAPK7 MAPK8 MAPK8IP1 MAPK8IP2 MAPK8IP3 MAPK9 MAPKAPK2 MAPKAPK3 MAPKAPK5 MARCHF4 MARK1 MARK2 MARK3 MARK4 MAST2 MAST3 MASTL MATK MBIP MECOM MELK MERTK MET MINK1 MKNK1 MKNK2 MOS MPP1 MPP2 MPP3 MPZL1 MRC2 MST1R MTOR MUSK MVD MVK MYLK MYLK2 MYO3A MYO3B NAGK NBEA NEK1 NEK11 NEK2 NEK3 NEK4 NEK6 NEK7 NEK8 NEK9 NLK NME1 NME2 NME3 NME4 NME5 NME6 NME7 NME8 NPR1 NPR2 NRBP1 NRG3 NTRK1 NTRK2 NTRK3 NUAK1 NUAK2 OSR1 PACSIN1 PAK1 PAK2 PAK3 PAK4 PAK5 PAK6 PANK1 PANK3 PANK4 PAPSS1 PAPSS2 PASK PBK PCK1 PCK2 PDGFRA PDGFRB PDK1 PDK2 PDK3 PDK4 PDLIM5 PDPK1 PDXK PFKFB1 PFKFB2 PFKFB3 PFKFB4 PFKL PFKM PFKP PGK1 PGK2 PHKA1 PHKA2 PHKG1 PHKG2 PI4K2A PI4K2B PI4KA PI4KB PICK1 PIK3C2A PIK3C2B PIK3C2G PIK3CA PIK3CB PIK3CG PIK3R1 PIK3R2 PIK3R3 PIK3R4 PIM1 PIM2 PINK1 PIP4K2A PIP4K2B PIP4K2C PIP5K1A PIP5KL1 PITPNM3 PKIA PKIB PKLR PKM PKMYT1 PKN1 PKN2 PKN3 PLK1 PLK2 PLK3 PLK4 PMVK PNKP PPP1R1B PPP2CA PPP2CB PPP4C PRKAA1 PRKAA2 PRKACA PRKACB PRKACG PRKAG1 PRKAG3 PRKAR1A PRKAR2A PRKAR2B PRKCA PRKCB PRKCD PRKCE PRKCG PRKCH PRKCI PRKCQ PRKCSH PRKCZ PRKD1 PRKD2 PRKD3 PRKDC PRKG1 PRKG2 PRKRA PRKX PRP4K PRPS1 PRPS1L1 PRPS2 PRPSAP1 PRPSAP2 PSKH1 PSKH2 PTK2 PTK2B PTK6 PTK7 PTPN5 PTPRG PTPRJ PTPRR PTPRT PXK RAC1 RAF1 RAPGEF3 RAPGEF4 RASGRF2 RBKS RET RFK RIOK1 RIOK3 RIPK1 RIPK2 RIPK3 RIPK4 RNASEL ROCK1 ROCK2 ROR1 ROR2 ROS1 RP2 RPRD1A RPS6KA1 RPS6KA2 RPS6KA3 RPS6KA4 RPS6KA5 RPS6KA6 RPS6KB1 RPS6KB2 RPS6KC1 RPS6KL1 RYK SCYL1 SCYL3 SEPHS1 SEPHS2 SGK1 SGK2 SGK3 SHC1 SHPK SIK2 SKAP1 SLK SMAD7 SMG1 SNRK SOCS1 SOCS5 SPA17 SPEG SPHK1 SPHK2 SQSTM1 SRC SRMS SRPK1 SRPK2 SRPK3 STK10 STK11 STK16 STK17A STK17B STK24 STK25 STK26 STK3 STK31 STK32A STK32B STK32C STK33 STK35 STK36 STK38 STK38L STK39 STK4 STRADA STRADB STYK1 SYK TAF1 TAF1L TAOK3 TBK1 TEC TEK TESK1 TESK2 TEX14 TGFBR1 TGFBR2 THNSL1 TIE1 TJP2 TK1 TK2 TLK1 TLK2 TLR1 TLR3 TLR4 TLR6 TNFRSF10A TNIK TNK1 TNK2 TNNI3K TP53RK TPK1 TRAT1 TRIB1 TRIB2 TRIB3 TRIO TRPM6 TRPM7 TSKS TSSK2 TSSK3 TSSK6 TTBK1 TTBK2 TTK TTN TWF1 TWF2 TXK TYK2 TYRO3 UCK1 UCKL1 UGP2 UHMK1 ULK1 ULK2 VRK1 VRK2 VRK3 WEE1 WHR1 WIF1 WNK1 WNK2 WNK3 WNK4 XYLB YES1 YWHAH YWHAQ ZAP70
